Paper: PMC11384960
Source: Rummagene, which extracts columns of genes from supplementary tables. Genes are given as human symbols even where the study used another organism, and not in the table's order.

Column: mmc14.xlsx-S13-Supplemental_Table_S13_List_of_CSF_proteins_and_DEPs_in_18M_CRND8_brains_used_for_Figure_2_S11
Genes (1748): CTSB, DNAJB2, GSTM2, LMNA, SPOCK1, CUTA, DEFB1, ERAP1, PIANP, NTRK2, CPVL, FAM177A1, TNFRSF1A, DSC3, VCL, MSLN, CBR1, RAP1B, IDH1, F12, CSF2RA, GSS, IL6ST, COPG2, APOA4, ACP6, PLA2G7, LSR, B4GAT1, LRP1, FOLR1, TPP1, NRXN1, CHST8, FETUB, FTH1, QSOX2, GDI2, APOB, CD47, CCER2, SERPINF2, MOG, MYDGF, TAFA1, TAGLN, FLT3, LUZP2, SEMA3D, SERPIND1, GALNT5, PAMR1, TMEM132E, DLG4, CHRDL1, SKP1, SERPINE2, CTSD, PCDHA9, CD302, CRTAC1, YWHAZ, LGI1, SLC4A10, PEBP1, ARF3, LEAP2, LTBP4, RAD23A, ASRGL1, MAN2A2, HEBP2, RTN4RL2, ATRNL1, CADPS, ANGPTL1, CPD, UBL3, CALB2, ENPP5, PRG2, PLXND1, GOT2, CD248, ISLR2, MAPT, GALNT18, ADGRL3, APOE, SERPINA5, FGB, CTSO, PNOC, HEXB, COL12A1, PDXP, ITIH5, ISLR, HSPE1, TMEM25, ENPP6, CFHR5, PSMA5, NUTF2, IMMT, POSTN, LTA4H, ITIH3, PLEKHB1, NOTCH2, PLXNB1, SLC3A2, AGRN, SORT1, FOLR2, PTPRJ, CALR, NINL, NCAM1, ATP1B1, CD99, AKR1B1, RTN4RL1, AJAP1, TMEFF1, HSP90AB1, NPTXR, COL2A1, PTPRT, MPZ, SYT1, CD5L, RARRES1, ERAP2, RFNG, GASK1B, GLA, HBD, UBQLN2, PSMB7, CAPG, LHPP, C16orf89, DCBLD2, CFD, SORCS2, SCN2B, MFAP4, CRELD2, SEMA3E, PODN, DNM1, IL1RAPL1, MESD, OLFML3, ACTB, TNR, FBLN7, TF, LAMA2, COTL1, GRIA2, SLC12A2, VAT1L, MAPRE1, SERPINB6, HP, CDH8, MGAT1, FAM3C, ITM2C, ENOPH1, C4BPA, PRDX3, ANGPTL7, PRRT1, NEFM, HLA-C, RBP4, EFEMP1, EXT1, HAVCR2, NOTCH3, B4GALNT1, ADA, ITLN1, EFEMP2, BTD, SF3A1, TFRC, SST, GALNT1, FRMPD1, NME1, PLTP, SYT7, TUBA1B, CLTC, VIT, CLMP, NCR3LG1, APOC3, PTN, PRKAR1A, CPN1, SEMA3G, CNTN3, C6, PREP, FGFR2, AGT, CRYAB, TMED7, LINGO1, SELL, PLEKHB2, F13A1, CHI3L1, MERTK, LTBP1, TGFBR3, MYH11, ITM2B, COL5A2, CPB2, ACYP2, NT5E, ECM1, HHIP, CGREF1, MYOC, AHNAK, AK1, HBG2, SCG5, ADAMTSL4, MXRA7, YKT6, RAB6B, ECRG4, WFIKKN2, NSG1, PPBP, TFF3, FCGR3A, C1GALT1C1, DEFA1, PKDCC, JAG1, LCN2, FAM20C, DDAH2, CTHRC1, IDS, PTK7, PRL, SUMO3, SCG3, CBLN3, ADGRB1, DDB1, JAG2, FGG, APOL1, TMEM165, MANEAL, PTPRF, CDH9, LGALS1, A4GALT, WDR1, CHST1, RCN1, HRNR, POMGNT1, RBP1, NDRG2, MSTN, SERPINA2, RNH1, COL14A1, PDGFRA, SMPD1, MCAM, TMEM59L, PDCD6IP, PCDHB10, DIPK1C, ALDOB, PSMB1, LMAN1, OBP2A, LRRC4B, ST3GAL6, GREM1, NUCB1, CAST, PRSS23, WFDC1, FRRS1L, TMSB15A, ARSG, SHH, IGFBP4, RAB14, CAP2, C4A, FRZB, CHID1, GAS6, CPAMD8, SRGN, DPT, NDST1, MAT2A, PROS1, ULBP2, B3GAT3, NRN1L, NLGN2, EFNB1, ST8SIA4, ADAM22, GPR180, CANT1, SQSTM1, STMN3, GOT1, EPHB6, C8A, DNAJC3, KRT6A, EMILIN1, GGCT, MIA, B3GALNT1, PCDHGC3, PCSK5, CNTN4, ERLEC1, ABHD14A, GALNT13, TMPRSS5, NAGLU, PROC, GYG1, EVI2A, XYLT2, MLEC, ENDOD1, NPEPPS, EDIL3, CSF1R, LECT2, UFM1, GBA1, PRELP, IGLL5, PCDHGB7, FGL2, CD84, RAD23B, DPP4, TOR1B, RDX, HNRNPA2B1, ATP6V1E1, HPRT1, ARHGDIB, VWC2L, CSPG4, UBB, LY6H, TGFBR2, CDH13, PXDN, TBCA, SPARCL1, TPI1, FAM20B, C4BPB, SERPINB1, GPRC5B, TPM4, FITM1, CFI, NRXN2, PRRG1, CNTN6, DMKN, KRT9, TGFBR1, IL18BP, PLXNA2, ANTXR2, SELENBP1, PRKCSH, ITGB1, CADM1, LPL, H2AX, IGSF1, TMX4, HSPA8, PSMA4, PCDH8, SNED1, SLC12A5, SLC39A14, STIP1, UBE2D2, UNC5A, CNTNAP4, ADAMTS4, MAN1A1, LUM, SLC38A10, LGALS3BP, AZGP1, TUBB2A, UNC5C, OAF, SUCO, LRP11, COL5A1, ATP1B2, GDI1, TYRO3, LRRC4, TPBG, MAN2B1, GLDN, CALY, MASP2, TGOLN2, NPTN, NECTIN2, GRID2, PVR, CAMK2A, ICAM2, PTPRN2, MYH9, GSN, SYN1, COL18A1, FHL1, GP1BA, GC, TXNDC5, SEMA4D, NUDC, DNER, TM9SF3, ASTN2, VLDLR, DLK2, CHIT1, DCN, PBXIP1, VIP, DNASE2, APCS, SCRN1, SEMA6D, CRB2, GPX3, C11orf87, DSC2, MMRN2, GPLD1, CD44, SERPINF1, FURIN, PHB2, FAT2, ABI3BP, S100A13, FAM171B, CHI3L2, WIF1, CTTN, PLD3, FUCA2, NPNT, AMBP, IGFBP3, NSF, MINPP1, PARK7, HSPD1, RAB4A, FCGBP, CDH23, MGAT5, VEGFC, IGF2R, HAPLN2, SPRING1, MAN1B1, ROBO4, TNFRSF11B, HLA-DRB1, SMOC1, HLA-DRA, PPIC, STAB1, AQP4, RNASE2, GRN, PLXDC1, DCHS1, ADIPOQ, S100A9, CD99L2, PYGB, TGFB2, LDHB, CDH15, ENPP4, CRYZ, YWHAB, TMEM59, SDC2, CCN5, COL4A1, GNPTG, NIF3L1, TENM1, PTPRU, PPIA, SCPEP1, CNR1, MFAP5, CKMT1A, MIF, CNTNAP2, KRT14, HLA-E, THBS3, PKM, XXYLT1, GLRX, SAA4, EPHB2, LAMP5, C1QL1, ALDOC, NENF, MMP19, PDIA2, SLC1A2, ARSA, DPP3, LY75, CTSS, TIMP3, NXPH3, SEZ6L2, ROR1, B4GALT1, ACHE, ITGAM, NBL1, COL16A1, CTSL, UCHL1, TAC1, LAMP2, GAL3ST4, ATP6AP1, TGFBI, RNF150, VCAN, EPHA10, C1QC, ANXA2, SMPDL3B, LAMA4, COL23A1, COL1A2, ATRN, F13B, BPNT2, SLC39A10, IGLON5, ADAMDEC1, DDT, HGFAC, STX1B, PPP5C, PSMA6, BPGM, TAC3, NAXE, SFRP2, ST8SIA3, CD9, UBE2N, KRT5, PTHLH, FAH, RNASE6, LRIG2, EPB41L2, PLAUR, TIAM1, FGA, TNFRSF14, TAFA5, FAM234B, PCSK1, ANGPTL4, NRN1, CSTB, VSNL1, GLOD4, HPX, GPC1, CBLN1, SBSPON, EGFR, PDIA4, PPP1R7, RNF130, NFASC, NPDC1, NRG3, ADA2, TALDO1, IFI30, RXYLT1, SNCB, CLEC11A, SELENOM, IFNAR2, CLUL1, EEF2, C5, ATP6AP2, TAFA2, CLU, MYL6, CDH1, LAMC1, COL21A1, FGFBP2, LTBR, MASP1, B3GNT2, BIN1, ARSB, FREM2, CNTN1, SEZ6, IDUA, EFNA5, NECTIN1, PTPA, ENPP2, CRIM1, VNN1, NME3, MPI, ITGA1, SPP1, FUCA1, CRYM, HACD3, NLGN4X, SLC6A1, C1RL, KRT77, QDPR, RARRES2, C8B, PCDHGC5, PENK, GUSB, CBLN2, MELTF, S100A1, AKAP12, SORL1, HK1, SCUBE1, SEL1L, PLXNB3, PTPRK, PCDH19, PDGFRB, TNC, GNS, EMILIN3, NTRK3, SERPING1, SERPINA7, GFAP, CTSC, HCRT, SHISA7, CXCL16, KLKB1, UBR4, PROCR, TMEM9B, IGF1, LINGO3, MGAT2, MDK, PFN2, CNPY3, TPPP3, SEMA4A, TWF2, SEMA3C, SHBG, STX1A, MPST, PGLS, CHST7, SUSD5, HS3ST1, CDH18, ESAM, SCG2, TOLLIP, SHISA5, ST6GAL1, NCAM2, FAP, COX16, ASTN1, BCAM, SIGLEC14, S100A4, NUCLEOLIN, PRDX2, CTSF, PSMA3, GALNT7, PRSS2, FAIM2, NICOL1, DAG1, DCD, ITGBL1, ASPRV1, LRP8, CELSR2, SOD2, LRPAP1, GPC4, CHL1, PHPT1, HS6ST2, TPM2, PTPRZ1, BGLAP, H1-4, PON2, PCOLCE, DDAH1, GAP43, CHST15, TGFB1, PRDX6, CYRIB, PCDHGA3, MFAP2, MATN2, HTRA1, S1PR1, GRIA4, HSPB1, S100A6, BCHE, RNASE4, MET, WSCD1, BACE1, UST, FAT1, PLS3, SNAP25, SLC24A2, EXTL3, GABARAPL2, TMEM178A, PAPLN, LILRB1, OGN, CNPY2, SMPDL3A, FKBP2, PFN1, GNB4, PTPRG, CA1, SNCA, SEMA6B, S100A11, KRT1, EFCAB14, PDGFRL, S100B, CHST11, SEMA3A, MXRA8, ADAMTSL3, H2BC18, IL1RAP, FJX1, PCDHGA9, LILRA2, CD14, CD177, PROZ, S100A7, CD46, FABP4, PPIB, HINT1, CETP, MRC1, PLD4, KRT6C, CACNA2D2, ADAMTSL2, ACP2, JMJD8, LRP4, TIMP1, ADM, MAN2A1, ADAMTS1, CEMIP, PSMA1, NECTIN3, ARL8A, GASK1A, SH3BGRL, CFL1, MEPE, SCN4B, HSPG2, MGAT5B, SUMF2, GDA, SLC4A1, PDGFB, SNCG, SLITRK5, CCK, C1QTNF5, LMAN2, GPR37L1, CARTPT, ADAMTS8, SH3BGRL3, ACAT2, TMEM132C, GOLIM4, ALB, PLG, VGF, LY96, CFHR1, LNPEP, INAFM1, MEGF8, SAA2, SLIT1, FSTL5, APMAP, C1QA, IGFBP6, NID2, TRHDE, VAPA, ANTXR1, FZD1, IGSF8, RTN4R, SLITRK3, C1R, BTN2A1, LOC102724971, PALM, ORM2, CDH7, SHISA6, YIPF3, CRISP3, TPM3, ALDH1A1, SLC39A12, BDNF, CD82, AKR1A1, THSD7A, CHST12, ADIRF, CD200, TSKU, B4GALNT4, CDH3, LAMA5, ARPP21, EPHA4, UBE2V2, BMP7, CKB, SDCBP, PTGDS, NELL1, LYVE1, TPM1, SLC5A5, CPE, CPQ, LRRN1, MT3, PCDHAC2, STC2, VTN, ENTPD6, LAP3, CCDC80, CEND1, APOA1, PCDH7, SARAF, C1QL3, HYAL1, CRISPLD1, CBLN4, NUDT5, FOLR3, HS6ST3, KLK7, PRND, XYLT1, EPHB4, LRFN2, ELF2, ROBO2, CA14, BMP6, TBCB, NGFR, CHPF, F2, F10, NLGN3, VWF, CD320, PILRA, HAPLN4, AXL, BST1, IGFBP2, GLG1, S100A8, CHST10, NOMO2, COL3A1, CHST3, GPNMB, LAMP1, ANGPTL2, SPOCK3, PTPRN, NUCB2, PLXNC1, CA10, CACYBP, SPON1, C1GALT1, TNXB, UNC5B, FLNC, LAMC3, PMCH, MGAT4B, ACE, HEPACAM, METRN, KLK11, SEMA3F, FXYD6, PLXDC2, C1QTNF1, GABARAP, APLP1, CALB1, AEBP1, FMOD, TAGLN2, HPR, SUGT1, PDLIM5, CTBS, CACNA2D3, NEU1, TXNRD1, IFNAR1, MST1, FSTL4, APOH, LRP2, POFUT4, FSCN1, SERPINB9, SPINT2, TENM3, SERPINI1, TIMP2, PRNP, CDH4, SLIT3, LAMB2, OXT, BLVRB, PPP3CA, CLSTN2, PIGR, SDF4, ITIH1, JCHAIN, CCN2, NEO1, NQO2, PCP4, CNTN5, CD93, MSN, ICOSLG, CTSZ, PCDH17, SHISA9, FAM234A, LBP, CPPED1, GSR, FAM3A, ARMH4, CHST14, SYT2, CFB, PEBP4, PCDH1, CORO1A, NHERF1, CYCS, ALCAM, ADAM9, THBS2, TPST1, PIP, EPHA7, SIL1, SEMA3B, F5, SPON2, SLITRK2, ATP1A2, NRGN, PRG4, SCGB1A1, MT1F, DPP10, AHSG, HSPA5, CFP, NCSTN, NPTX1, NAGA, BAMBI, EGFLAM, SCRG1, PLXNB2, ERP44, DPP6, CAMK2D, PODXL, ECM2, GALNS, PI16, GRP, PPT1, CNTFR, CLN5, PPM1L, CALCA, JUP, PCSK1N, NOTCH1, TIE1, HSP90AA1, AGA, LINGO2, FAM171A1, CREG1, KRT2, MDH2, CRHBP, ADD1, COLEC11, CD163, ENO1, ASPH, ADGRB3, DSCAML1, DPP7, FLRT2, GALNT10, LDLR, HLA-DPB1, MARCKSL1, C7, PSME1, ITGB2, SPATA31C1, FBN1, GALNT6, CANX, HEG1, ZP2, LILRB4, RGN, SLC8A2, GFRA3, RAB1A, ADAM11, TOM1L2, OLFML2B, PGM1, MMP16, OLFM1, TENM2, BSG, ATF6, LASP1, CDH10, MARCO, THSD4, TAGLN3, SERPINC1, H2BC21, C4B, HEXA, DIPK2B, MMP14, ST6GAL2, GRB2, DSG1, GGT7, FAM3B, SLITRK6, ROBO1, DSC1, FZD7, JAML, JAM3, H3C1, MRC2, STX12, SIRPA, UNC5D, CEL, CPN2, CALU, PTPRR, PAM, CDH6, C1S, TMEM132A, CPLX2, GART, FZD8, PZP, RIDA, TMEM132D, TFPI, GGH, PODXL2, LTBP3, APOM, ITGB4, VMO1, SULF2, CD109, MBL2, SAE1, GPR158, BKGD, RMDN3, EMILIN2, DBH, PGRMC1, SLPI, LOXL3, IGFALS, ENTPD4, COL15A1, B3GNT9, SOD3, OSCAR, NCAN, LDHA, NEFL, TMED3, C1QB, PGD, VSTM2A, FCN3, INHBA, OSMR, PCDH10, UGGT1, MMP2, CST3, SSC5D, GMFB, ADGRL2, FGFR3, FIBIN, ABHD14B, MAG, DPYSL2, B2M, IL6R, FZD3, CDH11, PLBD2, LCP1, MAMDC2, GALNT11, LAIR1, AP2B1, CP, ITIH4, DKK3, COLEC12, OMG, TTR, RANBP1, BRINP1, SERPINA6, CHGA, PSMB4, PVALB, FDPS, APOF, FSTL3, PRSS1, EDN3, MGAT3, ITIH2, GNAS, CD74, ADAM15, CD59, COL6A3, LRG1, CPXM2, COCH, MAN1A2, DBI, CLSTN1, C1QTNF3, UQCC4, NEGR1, SPARC, EFNA3, SPINT1, SRPX, CDH19, RNF167, NME2, QSOX1, TLL1, GNAI2, H1-3, FN1, MEGF9, LGMN, ENO2, GSTO1, P4HB, SORCS3, ACTC1, PDIA6, EEF1A1, PGLYRP2, FABP3, PSAT1, SEMA6A, PTPRD, KIAA0319, THBS4, CNDP1, MATN3, COL6A2, LAMB1, NHLRC3, ABCA2, SIAE, GAPDH, CCDC126, TNFRSF21, ICAM1, SLITRK1, DDR1, SCUBE2, KIAA1549L, SCAMP1, MANSC1, SV2A, CSRP1, SORCS1, HRG, NEDD8, CXADR, PRDX5, NTM, NXPH4, NPC2, GLIPR2, PLXNA1, GAS1, KRT17, SELENOP, JAM2, PITHD1, CACNA2D1, DCC, DYNLL2, PLOD3, CD33, TXNDC12, CHGB, KNG1, AFM, HAGH, B3GAT1, CDH5, SPOCK2, MEGF10, ADPGK, SEMA4B, LTBP2, KCTD12, FKRP, AOC3, ICAM5, KIAA0319L, GSTP1, CLEC3B, CHRD, EZR, ST6GALNAC5, BMP1, MDH1, CXCL12, CFHR3, GAA, COL28A1, VWA1, ALAD, CNTNAP5, RELT, LGALS3, ANG, MILR1, EPHA6, LARGE1, CA11, TMEM130, LRTM2, TRIL, CD83, PCDH9, NRP1, IGFBPL1, MDGA2, APOC1, LRIG1, AP1B1, FBLN2, KRT10, FBLN5, GALNT2, PCSK9, ATP1A3, THY1, CFHR2, HLA-DPA1, NDRG4, YWHAG, HCN2, NLGN1, GXYLT1, TIMP4, IGF2, SERPINA10, STX7, AMY2B, CPB1, PRRT3, ADGRG1, SPESP1, HS6ST1, F11R, MCFD2, SDC4, FTL, CLIC4, CPXM1, ARL8B, ARG1, CADM2, ADAM23, PRKAR1B, CRELD1, IGFBP5, MAPK1, MBP, SERPINA4, FBLN1, CAT, PKIA, SUMF1, TXNDC17, DSG2, C3, B3GNT7, RPL8, HEPH, UBE2L3, ADAM28, ADGRL1, PDGFD, BGN, LSAMP, HYOU1, FAM174A, TMEFF2, LCAT, GM2A, H4C1, EFNB2, AVP, CCL18, TXN, RAB4B, CPM, HSPA13, AHCY, RCN2, CAMK2B, TMEM132B, ERBB4, PDGFA, NPPC, LRP1B, TWSG1, PCYOX1, FABP5, BASP1, FGFR1, SPINK5, CACHD1, PTTG1IP, ORM1, ADAM17, C8G, STMN1, DGCR2, LFNG, CXCL10, CTSH, PTPRS, VEGFA, RELN, PDIA3, EIF4A2, NPY, NRCAM, CADM3, KRT16, ST8SIA5, SLC1A3, HSP90B1, CHAD, BMPR2, VSIG4, TCN2, CDH20, ERBB3, HBB, REG1A, TMEM108, A1BG, PRDX1, APP, PGK1, ESD, BCAN, MAN2B2, OLFM2, EMC10, COMP, NAXD, NTNG1, ADAM10, MB, LYZ, CD55, SCN3B, RNASE1, KITLG, VWC2, GANAB, COL1A1, SFRP4, ALDOA, LIPA, GOLM1, NPC1, PDYN, FCGR2A, A2M, SERPINA1, CCL14, FLNA, GFRA2, EPHB3, C9, CAND1, CRABP1, OMD, GALNT16, TNFSF13B, RAN, MT1X, WBP2, CST6, LOXL1, NRXN3, EIF5A, PON1, FSTL1, HLA-B, COL11A1, TAX1BP1, SFRP1, SBSN, BLMH, YWHAE, ATF6B, NXPH1, RBP3, HBA2, ESM1, ATOX1, SMOC2, LPA, MANBA, CSMD2, CDH2, CYTL1, IGSF21, GINM1, COL4A2, ANXA5, EPDR1, SOD1, TNFSF12, CA2, GOLM2, GALC, TMED4, ITM2A, QPCT, PEA15, CLIC1, GPR37, EXTL2, SEMA7A, H6PD, SEMA6C, F9, CST4, EFNA1, DTD1, ANPEP, CRP, ACYP1, CA3, CST7, APOD, MIA3, DLST, CA4, ASAH1, FLRT1, KIT, PEPD, CFL2, NRP2, CNPY4, SHISA4, LRP3, CAMK2G, PIK3IP1, YWHAH, C1orf56, MANF, PTPRM, VASN, NRSN2, MYLK, SIGLEC9, TINAGL1, C2, PLOD1, PLA2G15, PSAP, ACAN, PTPRC, SEZ6L, RTBDN, GPC6, SLITRK4, GLO1, DHH, CX3CL1, F11, TKT, LRRTM2, GPC5, HSPA2, VSTM2B, NPTX2, GALNT17, SEMA4C, DSTN, SGCE, KLK6, ADAMTS2, PRRT2, PCMT1, ATP1A1, RNASET2, CSF1, C1QTNF4, DLD, ADCYAP1, AP2A1, KLK10, LTF, ART3, HMCN1, CLIC6, CFH, IGFBP7, HABP2, SPINK6, CTSA, SLC39A6, SERPINA3, MARCKS, DSP, MFGE8, ST6GALNAC1, ADGRB2, CDH22, SVEP1, GPI, B3GNT8, RNF13, COL6A1, EXT2, ARHGDIA, OLFML1, SPINK1, HDHD2, FCGRT, ACVR1, MMP17, RGMB, CNTN2, OLFML2A, MTIF3, ST13, DNAJB11, OPCML, EFNB3, EPHA5, GALNT15, RECK, VCAM1, PRCP, PGA4, CLSTN3, ATP1B3, HEBP1, PGAM1, PCSK6, PCSK2, ITGA7, CADM4, CSPG5, MGP, HLA-A, PRAP1, RGMA, PAPPA2, UBE2V1, AP2A2, NAGPA, ME1, L1CAM, NELL2, VIM, DRAXIN, FABP7, THBS1, MAN1C1, HROB, ELFN2, ACVR1B, IMPA1, APLP2, GLB1, UBA1, MOXD1, WFDC2, MDGA1, PCDHGA4, APOA2, METRNL, GDF11, NID1, RTN1, SULF1
